Gene lists read by software from the paper's tables and supplementary files (Rummagene). Names were converted to human gene symbols, whatever the organism studied; row order is not kept.

Genes (20): BAIAP2L1 BAX BBS9 BSCL2 CD24 EPOR F2RL1 FCGR3A FOLR1 IP6K2 LGR5 METTL3 MUC16 PRKX PTP4A3 RHBDF2 RNF43 SPINT1 SRC TACSTD2
Column: 41420_2021_600_MOESM1_ESM.docx-0-Symbol
Caption: genes, of which 3599 genes were overexpressed and 3600 genes had low expression (Fig. **1A**)  Supplementary Table 1

Genes (20): CEBPA CLDN3 COL4A5 CX3CL1 DSP EPHA1 ESM1 FOXJ1 GALT HDAC6 HOXB2 KRT7 NFATC1 NOTCH4 PTGS1 SLIT2 SMAD6 ST14 ST6GAL1 TPD52
Column: 41420_2021_600_MOESM1_ESM.docx-0-Symbol_1
Caption: genes, of which 3599 genes were overexpressed and 3600 genes had low expression (Fig. **1A**)  Supplementary Table 1

Genes (20): ABCA3 AXIN1 BCL2L1 CKB CLDN4 CLDN7 CP E2F5 EIF4G1 ELF3 ERBB2 IGFBP2 LAMA5 LAMB3 LAMC2 MSLN NUMA1 PRSS8 SPP1 WFDC2
Column: 41420_2021_600_MOESM1_ESM.docx-0-Symbol_2
Caption: genes, of which 3599 genes were overexpressed and 3600 genes had low expression (Fig. **1A**)  Supplementary Table 1

Paper: PMC8426370
